Source: Rummagene, which extracts columns of genes from supplementary tables. Genes are given as human symbols even where the study used another organism, and not in the table's order.

Genes (20): CBX2, MAX, STAT3, RFX5, SPI1, TCF7L2, MAFK, JUN, FOSL1, ZNF263, JUND, STAT1, REST, HNF4A, STAT2, CTCF, ESR1, SREBF1, TBP, FOS
Column: 12964_2025_2104_MOESM1_ESM.docx-0-TF

Genes (20): CBX2, ESRRA, FOSL1, JUND, STAT3, HNF4A, FOXP2, NR3C1, TEAD4, TCF12, NFIC, SREBF1, CTCF, ESR1, PRDM1, MYOD1, FOS, FOSL2, STAT1, JUN
Column: 12964_2025_2104_MOESM1_ESM.docx-1-TF

Genes (20): TCF12, TCF3, STAT1, NR2F2, MYOD1, ZNF217, TFAP2A, STAT5A, NR3C1, JUND, FOSL1, CEBPB, GATA2, NFIC, GATA3, REST, MAFK, STAT2, STAT3, CTCF
Column: 12964_2025_2104_MOESM1_ESM.docx-2-TF

Genes (20): CBX2, MAFK, CTCF, REST, FOSL1, STAT3, NFIC, ESR1, STAT2, TCF3, JUND, NR3C1, ZNF217, MYOD1, GATA2, STAT1, TCF12, TFAP2A, GATA3, CEBPB
Column: 12964_2025_2104_MOESM1_ESM.docx-3-TF

Paper: PMC11846189
